Source: Rummagene, which extracts columns of genes from supplementary tables. Genes are given as human symbols even where the study used another organism, and not in the table's order.

Genes (100): AP1G1, AXL, B2M, BAG6, BLOC1S3, BLOC1S6, CADM1, CASP8, CD274, CD58, CD70, CDH1, CDH2, CDH4, CEACAM1, CLEC2D, CLNK, CORO1A, DCAF15, ELF4, EMP2, FGR, FLT3LG, GAS6, GATA3, HAVCR2, HECTD1, HLA-A, HLA-B, HLA-C, HLA-E, HLA-F, HLA-G, HMGB1, HSPG2, ICAM1, ICAM2, ICAM3, IL12A, IL12B, IL12RB1, IL15, IL18, IL18R1, IL21R, IL23A, IL23R, IL2RB, ITGB2, JAK2, KAT7, KLRC1, KLRC2, KLRC3, KLRD1, KLRK1, LAMP1, LGALS9, MERTK, MICA, MICB, NCR1, NCR3LG1, NECTIN1, NECTIN2, NECTIN3, NFIL3, PBX1, PCNA, PDGFD, PIBF1, PIK3CD, PRDM1, PRDX1, PTDSS1, PTPN22, PTPRC, PVR, RAB27A, RABL3, RASGRP1, RHBDD3, SLAMF7, SNX27, SP3, STAT5B, TICAM1, TOX, TUSC2, TYK2, TYRO3, ULBP1, ULBP2, ULBP3, UNC13D, VAMP2, VAMP7, VCAM1, VIM, ZBTB1
Column: 13287_2023_3308_MOESM3_ESM.xlsx-NK-cell_activation-gene_name
Caption: 2: Fig. S7A. Transcriptomic analysis revealed that 1670 genes were downregulated. Among them were 1**3**  Additional file 3. Transcriptomic data on selected genes encoding ligands for NK-cell receptors and other molecules necessary for NK-cell activation (GO:0030101)

Genes (12): DPPA5, HLA-A, HLA-B, HLA-C, MICA, NECTIN2, POU5F1, PVR, SALL4, SOX2, ULBP1, ULBP3
Column: 13287_2023_3308_MOESM1_ESM.docx-1-Target
Caption: fibroblasts and iPS-fibro were maintained in F3 medium containing DMEM medium (PanEco) supplemented with **1**  Additional file 1. Supplemental Experimental Procedures

Paper: PMC10088155
